Gene lists read by software from the paper's tables and supplementary files (Rummagene). Names were converted to human gene symbols, whatever the organism studied; row order is not kept.

Genes (7): ATP5F1A, CS, GAPDH, MT-CO2, NDUFB8, SDHB, UQCRC2
Column: jhype-40-765-s001.docx-0-Antibody
Caption: Supplemental Digital Content

Paper: PMC8901035
